Source: Rummagene, which extracts columns of genes from supplementary tables. Genes are given as human symbols even where the study used another organism, and not in the table's order.

Genes (5): NAPRT, HPRT1, NAMPT, QPRT, UPRT
Column: 12859_2025_Article_6146.nxml-Table_1-Protein_name

Paper: PMC12087122
